Paper: PMC12170542
Gene lists read by software from the paper's tables and supplementary files (Rummagene). Names were converted to human gene symbols, whatever the organism studied; row order is not kept.

Column: Table2.xlsx-Phase_II-PRGdb_class
Genes (5): ITK KIN TBXT TRIM67 TXK
